Paper: PMC2770556
Gene lists read by software from the paper's tables and supplementary files (Rummagene). Names were converted to human gene symbols, whatever the organism studied; row order is not kept.

Column: 1471-2105-10-339.nxml--Promoter_of_human_gene_Ensembl_ID
Caption: but not experimentally reported are false positives (Table 3, with muscle specific data from [**4**)  Evaluation of prediction of dependent transcription factor binding sites using transcription factors involved in the regulation of human liverENSG00000150526ENSG00000017427ENSG00000084674ENSG00000115718ENSG00000116833ENSG00000126218ENSG00000136872ENSG00000163581ENSG00000163631ENSG00000167165ENSG00000167910ENSG00000171759ENSG00000173531ENSG00000180432ENSG00000101076ENSG00000145321ENSG00000169562ENSG00000132437ENSG00000105398ENSG00000131482ENSG00000198610
Genes (20): ALB G6PC1 AKR1C4 DDC MST1 SULT2A1 HNF4A SLC2A2 APOB PAH IGF1 PROC CYP7A1 GJB1 ALDOB F10 NR5A2 CYP8B1 UGT1A6 GC
